Gene lists read by software from the paper's tables and supplementary files (Rummagene). Names were converted to human gene symbols, whatever the organism studied; row order is not kept.

Genes (6): ANGPTL4 APP GAPDH IQGAP1 MAPK1 MT-CO2
Column: mmc1.docx-0-ANGPTL4

Paper: PMC12789717
